Source: Rummagene, which extracts columns of genes from supplementary tables. Genes are given as human symbols even where the study used another organism, and not in the table's order.

Genes (9): ACTB, CLDN1, CXCL8, FFAR2, H6PD, IL10, IL2, IL6, MUC6
Column: main.nxml-Table_2-Gene_symbol

Paper: PMC10882136
